Gene lists read by software from the paper's tables and supplementary files (Rummagene). Names were converted to human gene symbols, whatever the organism studied; row order is not kept.

Genes (28): B4GALT1, CALR, CANX, DAD1, DDOST, DPM3, ERLEC1, GALNT1, GANAB, GPI, HSP90B1, HSPA5, IGF2R, LMAN2, M6PR, MAN1A2, MGAT1, NANS, OGA, OGT, OS9, PIGT, PRKCSH, RPN1, RPN2, SEL1L, STT3B, UGP2
Column: media-2.xlsx-Table_S5-Supplementary_Table_S5_Glycogene_Clusters_based_on_TF-Gene_Mutual_Information

Genes (71): A4GALT, ALG1, ALG12, ALG14, ALG6, AMDHD2, ARSB, ARSG, ARSK, B3GALT4, B4GALT2, B4GAT1, CHST14, CHST15, CHST7, CSGALNACT1, DPY19L1, DPY19L3, DSEL, ENGASE, EOGT, EXTL2, EXTL3, FKTN, GALNS, GALNT12, GALNT15, GALNT3, GALNT6, GANC, GCNT1, GCNT2, GFPT2, GNE, HK2, HS6ST1, LFNG, MAN1C1, MAN2B1, MPI, NAGPA, NDST1, PAPSS2, PGGHG, PIGA, PIGL, PIGM, PIGO, PIGQ, PIGU, PIGV, POFUT1, POFUT2, POMT1, RENBP, SGSH, SIAE, SLC2A1, SLC2A8, SLC35A2, SLC35B4, SLC35C1, SLC35D1, ST3GAL2, ST3GAL4, ST3GAL6, TMTC1, TMTC2, TPST1, XXYLT1, XYLT1
Column: media-2.xlsx-Table_S5-Unnamed_1

Genes (155): A3GALT2, A4GNT, ABO, ALG10, ALG10B, ALG11, ALG1L2, ALG9, B3GALNT1, B3GALT1, B3GALT2, B3GALT5, B3GAT1, B3GAT2, B3GLCT, B3GNT3, B3GNT4, B3GNT6, B3GNT7, B3GNT8, B4GALNT1, B4GALNT2, B4GALNT3, B4GALNT4, B4GALT6, CHST1, CHST10, CHST13, CHST2, CHST3, CHST4, CHST5, CHST6, CHST8, CHST9, CHSY3, COLGALT2, CRPPA, DPY19L2, EXTL1, FCSK, FKRP, FPGT, FUT1, FUT2, FUT3, FUT4, FUT5, FUT6, FUT7, FUT9, G6PC1, GAL3ST1, GAL3ST2, GAL3ST3, GAL3ST4, GALNT13, GALNT14, GALNT16, GALNT17, GALNT18, GALNT4, GALNT5, GALNT8, GALNT9, GBA1, GBA3, GBGT1, GCK, GCNT3, GCNT4, GXYLT2, HAS1, HAS2, HAS3, HK3, HPSE, HPSE2, HS3ST1, HS3ST2, HS3ST3A1, HS3ST3B1, HS3ST4, HS3ST5, HS3ST6, HS6ST2, HS6ST3, HYAL1, HYAL3, HYAL4, IDUA, LARGE1, LARGE2, MGAT3, MGAT4C, MGAT5B, NDST2, NDST3, NDST4, NEU2, NEU3, NEU4, PGAP4, PIGB, PIGW, PIGY, PIGZ, POFUT3, POGLUT2, POMGNT2, POMK, POMT2, PXYLP1, SLC2A10, SLC2A12, SLC2A2, SLC2A4, SLC2A5, SPAM1, ST3GAL3, ST6GAL2, ST6GALNAC1, ST6GALNAC2, ST6GALNAC3, ST6GALNAC5, ST6GALNAC6, ST8SIA1, ST8SIA2, ST8SIA3, ST8SIA5, ST8SIA6, SULF1, TMTC4, UGT1A1, UGT1A10, UGT1A4, UGT1A6, UGT1A7, UGT1A8, UGT1A9, UGT2A1, UGT2A2, UGT2A3, UGT2B10, UGT2B11, UGT2B15, UGT2B17, UGT2B28, UGT2B4, UGT2B7, UGT3A1, UGT3A2, UGT8, UST, XYLT2
Column: media-2.xlsx-Table_S5-Unnamed_2

Genes (87): AGA, ALG8, B3GALNT2, B3GALT6, B3GNT2, B3GNT5, B4GALT3, B4GALT4, B4GALT7, C1GALT1C1, CASD1, CHPF, CHPF2, CHST11, DPAGT1, DPY19L4, EDEM2, EXT1, EXT2, FAM20B, FUCA1, FUT8, GAA, GALC, GALE, GALK2, GALNT10, GALNT7, GALT, GBA2, GLA, GLCE, GMDS, GMPPA, GMPPB, GNPDA2, GNPNAT1, GXYLT1, HS2ST1, HYAL2, HYOU1, MAN1B1, MAN2A2, MAN2B2, MAN2C1, MANBA, MANEA, MFNG, MGAT2, MGAT5, MOGS, MPPE1, NAGA, NAGLU, PGM1, PGM2, PGM3, PIGC, PIGG, PIGH, PIGK, PIGN, PIGS, PIGX, PLOD1, PLOD2, PLOD3, PMM1, PMM2, POFUT4, POGLUT1, POGLUT3, POMGNT1, RFNG, RXYLT1, SLC35A1, SLC35B2, SLC35B3, SLC35D2, ST3GAL5, ST6GAL1, ST6GALNAC4, ST8SIA4, SULF2, TMTC3, UGGT2, UXS1
Column: media-2.xlsx-Table_S5-Unnamed_3

Genes (57): ALG13, ALG2, ALG3, ALG5, B3GAT3, B4GALT5, C1GALT1, CEMIP2, CHST12, CHSY1, CMAS, COLGALT1, CSGALNACT2, CTBS, DNAJB11, DNAJC10, DPM1, DPM2, DSE, EDEM1, EDEM3, FUCA2, GALK1, GALNT11, GALNT2, GFPT1, GFUS, GLB1, GNPDA1, GNPTAB, GNPTG, GNS, GPAA1, GUSB, HEXA, HEXB, HGSNAT, HK1, IDS, MAN1A1, MAN2A1, MGAT4A, MGAT4B, NAGK, NEU1, PAPSS1, PIGF, PIGP, SLC2A3, SLC35A3, ST3GAL1, STT3A, TPST2, UAP1, UGCG, UGDH, UGGT1
Column: media-2.xlsx-Table_S5-Unnamed_4

Genes (1180): ADA2, ADNP, AEBP2, AFF1, AFF4, AGO1, AGO2, AHR, AHRR, ALKBH3, ALX4, AMH, APC, APOBEC3B, AR, ARID1A, ARID1B, ARID2, ARID3A, ARID4B, ARID5B, ARNT, ARNT2, ARRB1, ASCL1, ASCL2, ASF1A, ASH1L, ASH2L, ASXL1, ATF1, ATF2, ATF3, ATF4, ATF5, ATF6, ATF7, ATF7IP, ATM, ATOH1, ATRX, AUTS2, BACH1, BACH2, BAHD1, BANP, BAP1, BARHL1, BARX1, BARX2, BATF, BATF3, BBX, BCHE, BCL11A, BCL11B, BCL3, BCL6, BCL6B, BCLAF1, BCOR, BDP1, BHLHE22, BHLHE40, BICRA, BMAL1, BMI1, BMPR1A, BPTF, BRCA1, BRD1, BRD2, BRD3, BRD4, BRD7, BRD9, BRF1, BRF2, BRIP1, BRPF3, BTF3, BTN3A2, BTN3A3, CASP8AP2, CASZ1, CAT, CAVIN1, CBFA2T2, CBFA2T3, CBFB, CBX1, CBX2, CBX3, CBX4, CBX5, CBX6, CBX7, CBX8, CC2D1A, CCAR2, CCND2, CCNT2, CDC5L, CDC73, CDK12, CDK2, CDK6, CDK7, CDK8, CDK9, CDKN1B, CDX1, CDX2, CEBPA, CEBPB, CEBPD, CEBPE, CEBPG, CEBPZ, CENPA, CHAF1A, CHAF1B, CHAMP1, CHD1, CHD2, CHD4, CHD7, CHD8, CIC, CIITA, CLOCK, CNOT3, COBLL1, CPSF3, CREB1, CREB3, CREB3L1, CREB3L2, CREB3L4, CREBBP, CREM, CRY1, CSHL1, CSNK2A1, CTBP1, CTBP2, CTCF, CTCFL, CTNNB1, CTR9, CUL4A, CUX1, CXXC1, CXXC4, DACH1, DAND5, DAXX, DBP, DCP1A, DDIT3, DDX20, DDX21, DDX5, DEAF1, DEK, DICER1, DIDO1, DLX1, DLX2, DLX4, DLX6, DMAP1, DMC1, DNMT1, DNMT3A, DNMT3B, DOT1L, DPF2, DRAP1, DTL, DUX4, DYRK1A, E2F1, E2F2, E2F3, E2F4, E2F5, E2F6, E2F7, E2F8, E4F1, EBF1, EBF3, EBNA1BP2, EBP, EED, EGLN2, EGR1, EGR2, EGR3, EHF, EHMT2, ELF1, ELF2, ELF3, ELF4, ELF5, ELK1, ELK3, ELK4, ELL, ELL2, EMSY, EMX1, EOMES, EP300, EP400, EPAS1, EPC1, ERCC2, ERCC3, ERCC6, ERF, ERG, ESCO2, ESR1, ESR2, ESRRA, ETS1, ETS2, ETV1, ETV2, ETV4, ETV5, ETV6, ETV7, EWSR1, EZH1, EZH2, F10, FANCD2, FANCL, FEV, FEZF1, FGFR1, FIP1L1, FLI1, FOS, FOSB, FOSL1, FOSL2, FOXA1, FOXA2, FOXA3, FOXC1, FOXD2, FOXD3, FOXE1, FOXG1, FOXH1, FOXJ2, FOXK1, FOXK2, FOXM1, FOXN3, FOXO1, FOXO3, FOXO4, FOXP1, FOXP2, FOXP3, FOXQ1, FUS, FXR1, FXR2, GABPA, GABPB1, GATA1, GATA2, GATA3, GATA4, GATA6, GATAD1, GATAD2A, GATAD2B, GFI1, GFI1B, GLI2, GLI3, GLI4, GLIS1, GLIS2, GLIS3, GLYR1, GMEB1, GMEB2, GPIHBP1, GREB1, GRHL1, GRHL2, GRHL3, GSPT2, GTF2A2, GTF2B, GTF2E2, GTF2F1, GTF2I, GTF3C2, GTF3C5, GUCY1B1, H1-6, H2AZ1, HAND1, HAND2, HBP1, HBZ, HCFC1, HDAC1, HDAC2, HDAC3, HDAC4, HDAC5, HDAC6, HDAC8, HDAC9, HDGF, HDGFL3, HES1, HES2, HES4, HEXIM1, HEY1, HEYL, HHEX, HIC1, HIF1A, HIF3A, HINFP, HIRA, HIVEP1, HIVEP3, HLF, HMBOX1, HMG20A, HMG20B, HMGA1, HMGB1, HMGB2, HMGN3, HMGXB4, HNF1A, HNF1B, HNF4A, HNF4G, HNRNPH1, HNRNPK, HNRNPL, HNRNPLL, HNRNPUL1, HOMEZ, HOXA1, HOXA10, HOXA13, HOXA2, HOXA4, HOXA5, HOXA6, HOXA7, HOXA9, HOXB13, HOXB4, HOXB6, HOXB7, HOXB8, HOXC11, HOXC13, HOXC5, HOXC6, HOXC8, HOXC9, HOXD11, HSD17B8, HSF1, HSF2, ICE1, ICE2, ID1, ID2, ID3, ID4, IGF1R, IKZF1, IKZF2, IKZF3, IKZF5, ILF3, ILK, INO80, INSM2, INSR, INTS11, INTS12, INTS13, INTS3, IRF1, IRF2, IRF3, IRF4, IRF5, IRF9, IRX2, IRX3, IRX5, ISL1, IVNS1ABP, JARID2, JDP2, JMJD1C, JMJD6, JUN, JUNB, JUND, KAT2A, KAT2B, KAT5, KAT7, KAT8, KCNH2, KDM1A, KDM1B, KDM2B, KDM3A, KDM3B, KDM4A, KDM4B, KDM4C, KDM5A, KDM5B, KDM5C, KDM5D, KDM6A, KDM6B, KDM7A, KLF1, KLF10, KLF11, KLF12, KLF13, KLF14, KLF15, KLF16, KLF17, KLF3, KLF4, KLF5, KLF6, KLF7, KLF8, KLF9, KMT2A, KMT2B, KMT2C, KMT2D, L3MBTL2, L3MBTL4, LARP7, LCORL, LDB1, LEF1, LEO1, LHX2, LHX4, LHX9, LMNA, LMNB1, LMO1, LMO2, LMTK3, LYL1, MAF, MAFB, MAFF, MAFG, MAFK, MAML1, MAML3, MAPK14, MAPK3, MAX, MAZ, MBD1, MBD2, MBD3, MBD4, MBL2, MBTD1, MBTPS2, MCM2, MCM3, MCM7, MCRS1, ME1, ME3, MECOM, MECP2, MED1, MED12, MED26, MEF2A, MEF2B, MEF2C, MEF2D, MEIS1, MEIS2, MEN1, METTL3, MGA, MIER1, MIER2, MIER3, MITF, MIXL1, MLLT1, MLLT3, MLX, MLXIP, MNT, MORC2, MSC, MSX1, MTA1, MTA2, MTA3, MTOR, MUC22, MXD1, MXD3, MXD4, MXI1, MYB, MYBL1, MYBL2, MYC, MYCN, MYF5, MYH11, MYNN, MYOCD, MYOD1, MYOG, MYRF, MZF1, NAB2, NANOG, NBN, NCAPH2, NCOA1, NCOA2, NCOA3, NCOA4, NCOA6, NCOR1, NCOR2, NELFA, NELFE, NEUROD1, NEUROG2, NFAT5, NFATC1, NFATC3, NFE2, NFE2L1, NFE2L2, NFIA, NFIB, NFIC, NFIL3, NFKB1, NFKB2, NFKBIA, NFKBIZ, NFRKB, NFXL1, NFYA, NFYB, NFYC, NIPBL, NKX2-1, NKX2-2, NKX2-3, NKX2-5, NKX3-1, NKX6-1, NME2, NONO, NOTCH1, NOTCH3, NPAT, NR0B1, NR0B2, NR1D1, NR1H2, NR1H3, NR1H4, NR1I2, NR1I3, NR2C1, NR2C2, NR2E3, NR2F1, NR2F2, NR2F6, NR3C1, NR4A1, NR5A2, NRF1, NRIP1, NSD2, NUFIP1, NUP153, NUP98, OCA2, OGG1, ONECUT1, ONECUT2, ORC1, ORC2, OSR2, OTX2, OVOL2, OVOL3, PADI2, PAF1, PALB2, PARP1, PATZ1, PAX2, PAX3, PAX5, PAX6, PAX7, PAX8, PBX1, PBX2, PBX3, PBX4, PBXIP1, PCBP1, PCBP2, PCF11, PCGF1, PCGF2, PDHX, PDX1, PEX2, PGR, PHB2, PHF2, PHF20, PHF21A, PHF5A, PHF6, PHF8, PHOX2B, PIAS1, PITX1, PITX2, PITX3, PKNOX1, PLAG1, PMEPA1, PML, POU2F1, POU2F2, POU3F2, POU4F1, POU4F2, POU5F1, PPARA, PPARD, PPARG, PRDM1, PRDM10, PRDM11, PRDM12, PRDM14, PRDM4, PRDM5, PRDM6, PRDM9, PRKCQ, PRKDC, PRMT1, PRMT5, PROX1, PRPF4, PSMB5, PTBP1, PTEN, PTPN18, PTTG1, PYGO2, RAD21, RAD51, RAG1, RAG2, RARA, RARG, RAX2, RB1, RBAK, RBBP5, RBFOX2, RBL1, RBL2, RBM14, RBM15, RBM22, RBM25, RBM34, RBM39, RBP2, RBPJ, RCOR1, RCOR2, REL, RELA, RELB, RERE, REST, RFX1, RFX2, RFX3, RFX5, RFX7, RFXANK, RIMBP2, RING1, RLF, RNF2, RNGTT, RORA, RUNX1, RUNX1T1, RUNX2, RUNX3, RUVBL1, RUVBL2, RXRA, RXRB, RYBP, SAFB, SALL3, SALL4, SAP130, SAP30, SATB1, SCML2, SCRT1, SCRT2, SETBP1, SETD1A, SETD7, SETDB1, SETX, SFMBT1, SFPQ, SIN3A, SIN3B, SIPA1, SIRT1, SIRT3, SIRT6, SIX1, SIX2, SIX5, SKI, SKIL, SKP2, SLC2A4RG, SLC30A9, SMAD1, SMAD2, SMAD3, SMAD4, SMAD5, SMARCA1, SMARCA2, SMARCA4, SMARCA5, SMARCB1, SMARCC1, SMARCC2, SMARCE1, SMC1A, SMC3, SMCHD1, SNAI1, SNAI2, SNAPC1, SNAPC4, SND1, SNIP1, SNRNP70, SON, SOX10, SOX11, SOX13, SOX17, SOX2, SOX3, SOX4, SOX5, SOX6, SOX9, SP1, SP140, SP2, SP3, SP4, SP5, SP7, SPDEF, SPI1, SPIB, SQSTM1, SRC, SRCAP, SREBF1, SREBF2, SRF, SRPK1, SRSF3, SRSF4, SRSF7, SS18, SSRP1, SSU72, STAG1, STAG2, STAT1, STAT2, STAT3, STAT4, STAT5A, STAT5B, STAT6, STN1, SUMO1, SUMO2, SUPT16H, SUPT20H, SUPT5H, SUZ12, TAF1, TAF15, TAF2, TAF3, TAF7, TAF9B, TAL1, TARDBP, TASOR, TBL1X, TBL1XR1, TBP, TBPL1, TBX1, TBX2, TBX21, TBX3, TBX5, TBXT, TCF12, TCF25, TCF3, TCF4, TCF7, TCF7L1, TCF7L2, TEAD1, TEAD2, TEAD3, TEAD4, TERF1, TERF2, TERT, TET1, TET2, TET3, TFAP2A, TFAP2C, TFAP4, TFCP2, TFDP1, TFE3, TFEB, TGIF2, THAP1, THAP11, THRB, TLE3, TLX1, TOP1, TOP2B, TOX4, TP53, TP53BP1, TP63, TP73, TRIM22, TRIM24, TRIM25, TRIM28, TRIP13, TRPS1, TSC22D4, TSHZ1, TWIST1, U2AF1, U2AF2, UBE2I, UBN1, UBP1, UBTF, USF1, USF2, USP7, VDR, VEZF1, WDHD1, WDR5, WIZ, WRN, WRNIP1, WT1, XBP1, XRCC4, XRCC5, XRN2, YAP1, YBX1, YBX3, YY1, YY2, ZBED4, ZBED5, ZBTB1, ZBTB10, ZBTB11, ZBTB12, ZBTB14, ZBTB16, ZBTB17, ZBTB18, ZBTB2, ZBTB20, ZBTB21, ZBTB24, ZBTB25, ZBTB26, ZBTB33, ZBTB40, ZBTB42, ZBTB44, ZBTB48, ZBTB5, ZBTB6, ZBTB7A, ZBTB7B, ZBTB8A, ZC3H11A, ZC3H8, ZEB1, ZEB2, ZFAT, ZFHX2, ZFHX3, ZFP1, ZFP3, ZFP36, ZFP36L1, ZFP36L2, ZFP42, ZFP69B, ZFP91, ZFX, ZGPAT, ZHX1, ZHX2, ZIC2, ZIM3, ZKSCAN1, ZKSCAN8, ZMIZ1, ZMYM2, ZMYM3, ZMYND11, ZMYND8, ZNF10, ZNF101, ZNF121, ZNF133, ZNF134, ZNF140, ZNF143, ZNF146, ZNF148, ZNF157, ZNF16, ZNF165, ZNF175, ZNF18, ZNF184, ZNF189, ZNF197, ZNF2, ZNF202, ZNF205, ZNF207, ZNF213, ZNF217, ZNF22, ZNF223, ZNF224, ZNF236, ZNF239, ZNF24, ZNF250, ZNF257, ZNF26, ZNF260, ZNF263, ZNF264, ZNF266, ZNF274, ZNF280A, ZNF280D, ZNF281, ZNF282, ZNF3, ZNF30, ZNF316, ZNF317, ZNF318, ZNF320, ZNF322, ZNF324, ZNF329, ZNF331, ZNF335, ZNF33A, ZNF34, ZNF341, ZNF35, ZNF350, ZNF354B, ZNF362, ZNF366, ZNF37A, ZNF382, ZNF384, ZNF391, ZNF394, ZNF395, ZNF398, ZNF407, ZNF41, ZNF410, ZNF418, ZNF423, ZNF426, ZNF433, ZNF436, ZNF444, ZNF449, ZNF467, ZNF48, ZNF486, ZNF488, ZNF490, ZNF502, ZNF507, ZNF510, ZNF511, ZNF512, ZNF512B, ZNF513, ZNF518A, ZNF524, ZNF528, ZNF529, ZNF532, ZNF547, ZNF548, ZNF549, ZNF554, ZNF555, ZNF558, ZNF561, ZNF563, ZNF574, ZNF577, ZNF579, ZNF580, ZNF581, ZNF582, ZNF584, ZNF585B, ZNF586, ZNF589, ZNF592, ZNF595, ZNF596, ZNF597, ZNF600, ZNF610, ZNF614, ZNF618, ZNF622, ZNF623, ZNF629, ZNF639, ZNF644, ZNF652, ZNF654, ZNF660, ZNF664, ZNF667, ZNF669, ZNF677, ZNF680, ZNF687, ZNF692, ZNF697, ZNF7, ZNF701, ZNF708, ZNF711, ZNF740, ZNF746, ZNF750, ZNF75A, ZNF76, ZNF766, ZNF768, ZNF770, ZNF774, ZNF777, ZNF778, ZNF784, ZNF785, ZNF791, ZNF792, ZNF8, ZNF816, ZNF823, ZNF83, ZNF830, ZNF84, ZNF843, ZNF85, ZNF92, ZSCAN16, ZSCAN18, ZSCAN2, ZSCAN21, ZSCAN22, ZSCAN23, ZSCAN29, ZSCAN30, ZSCAN31, ZSCAN4, ZSCAN5A, ZSCAN5B, ZSCAN5C, ZSCAN9, ZXDB, ZXDC, ZZZ3
Column: media-2.xlsx-Table_S6-Supplementary_Table_S6_Ranked_Lists_of_Transcriptional_Factors; media-2.xlsx-Table_S6-Unnamed_1; media-2.xlsx-Table_S6-Unnamed_2; media-2.xlsx-Table_S6-Unnamed_3; media-2.xlsx-Table_S6-Unnamed_4

Paper: PMC10802235
